Paper: PMC8798927
Gene lists read by software from the paper's tables and supplementary files (Rummagene). Names were converted to human gene symbols, whatever the organism studied; row order is not kept.

Column: tcr-09-05-3725.nxml--Gene_name
Genes (5): EGFR, MSH6, PMS2, RB1, TP53
